Source: Rummagene, which extracts columns of genes from supplementary tables. Genes are given as human symbols even where the study used another organism, and not in the table's order.

Genes (5): KLF15, KLF4, KLF6, KLF5, KLF2
Column: main.nxml--KLFs
Caption: play a critical role in progression of a number of diseases including kidney disease. **Table 1**  Contributions of various KLFs in renal physiology and diseaseKLF2KLF4KLF5KLF6KLF15KLF4/KLF5

Paper: PMC6414320
